Paper: PMC9742629
Gene lists read by software from the paper's tables and supplementary files (Rummagene). Names were converted to human gene symbols, whatever the organism studied; row order is not kept.

Column: tlcr-11-11-2192.nxml--FC500_Beckman_Coulter; tlcr-11-11-2192.pdf-1-Unnamed_1
Caption: PE-Cy7 anti-CD15 (HI98) (cat. no. 560827; BioLegnd), PE-Cyanine7 anti-foxp3 (PCH101) (cat. no. 25-4776-42; Invitrogen) (**Table 1**)  Flow cytometry of PBMCsFL2TIM3OX404-1BBCD103TIGITCD45RACD33GITRTCRαβ
Genes (6): CD33 HAVCR2 ITGAE TIGIT TNFRSF18 TNFRSF4
